Source: Rummagene, which extracts columns of genes from supplementary tables. Genes are given as human symbols even where the study used another organism, and not in the table's order.

Genes (600): ELK3, HELB, HIPK3, NPC1, ZC3HAV1, CD82, ITGAV, CTTNBP2NL, MAP2K3, FN1, FAS, LYST, TNFAIP2, CTSB, TNC, PDE4B, ADAMTS12, ENAH, NUPR1, ZFYVE28, SYBU, PAM, SLC44A3, METTL2B, ENO1, REV3L, LTBP1, SCFD2, WTAP, DST, NOCT, TMBIM1, RASAL2, AKAP13, TNFRSF1A, XAF1, ITGA3, RASA3, DUSP22, EVA1C, IFITM3, ZDHHC14, GGT5, DGKD, SLC16A7, SLC25A28, SPRED2, CCNH, APC, GPR158, INTS10, AKAP7, ERBIN, RIC8B, TENM4, CMSS1, SMG6, PTPRZ1, IRAG1, CCDC80, RUFY3, CLU, MAP2K1, PDLIM4, EPB41L2, RASGEF1B, ITPR2, DHCR24, SFMBT2, HAS2, ARHGEF3, TRAF3IP2, ZFP36L2, DENND4A, RIGI, FADS3, FLOT1, MAPKAP1, NPAS2, CD99, CLIC4, CDYL, APOL2, FGF2, ASAP1, ABCC9, LOXL2, CPSF4, EDNRA, CNTNAP3, RAPGEF4, DLG5, SPPL2A, RNF19A, S100A6, SCARA3, ZNF608, CCNL1, ANO6, WWC1, AVIL, KLF6, SPRING1, MARCHF3, GATAD2A, SPOCK1, MTHFD1L, YY1AP1, GFRA2, GBF1, GBP2, PTPN2, RFTN1, SPSB1, NOD1, NIM1K, IFI44L, ENDOD1, CCL2, PRKCE, IL6R, EPAS1, PNPLA8, LMNA, PKIG, FLNA, MPRIP, RBPMS, MAPKAPK2, KAZN, GNG4, HERC6, MAPK1IP1L, STUM, COLEC12, PHC2, LIMK2, GADD45B, HSPA5, NAV1, CORO2B, IGFBP7, YTHDF1, NCOA7, GALNT18, ARID5B, LGMN, HOPX, GBP1, OSMR, MFSD2A, WNT3, VASN, P3H2, PROS1, CHI3L1, NAMPT, DPYSL3, CPNE8, SLC7A6, IRS2, ECPAS, ABCC1, CHI3L2, DNER, BACE2, WWTR1, DNAJB1, ITGB1, TRIM9, SHISA5, SIPA1L2, WARS1, PLSCR1, LONRF1, NFKB1, HILPDA, HLA-E, SLC4A7, MVP, SLC22A4, GCLM, GALNT2, GRHL3, PGCKA1, FRMD5, EGR1, TMEM165, MSN, COL27A1, PDPN, IL15RA, TMEM164, ASCC3, ASAP3, CRIM1, PIRT, FAM135A, ROCK2, JAK2, GAP43, SNED1, AOPEP, AFAP1, PNPT1, FGFR1, CDH11, AKAP12, SAMD9L, IER5L, IL1R1, CARS1, AHCYL1, TRIO, SNTB2, LAP3, DTNA, NAV2, GPC6, RGS20, POR, ADGRG1, KCND3, GBE1, PKNOX2, PSMG4, LDLR, MATN2, MT1M, DOCK4, CEBPD, ZFP36, CA2, CLIP1, DDX21, ENO2, CNTNAP1, HAP1, MT1X, CHST11, ELL2, IPO7, PGAP1, ARHGAP1, PXDN, AQP1, NUDT4, ACTN2, RASD1, CSMD2, PPFIA2, HIVEP2, COL4A2, TMTC2, BRD4, FLOT2, NFIL3, TRIM22, FRMD3, CRLS1, SLC35F1, MYO16, CDC14B, SLC9B2, BICD1, MFHAS1, ABCA1, LMO4, ELMOD1, IKZF2, CACNA1C, HM13, LMO2, PABPC1, MGAT5, SEPTIN11, FNDC3B, APLNR, FAM120C, LRAT, CHST3, YARS1, KDM4C, SCN8A, UBASH3B, PUM3, KCNE4, DDX60L, KALRN, CNTNAP3B, PTPN9, SDS, MAPRE2, IRF1, UGCG, EFCAB3, GLRX, PRKCA, CNN3, ME3, PPP1CB, UAP1, BCL6, GALNT16, TACC2, DENND5A, PLEKHG1, GADD45A, SORCS2, NLGN4X, ADAMTS3, RSAD2, CALN1, TANC1, TNFRSF10B, SEPTIN9, PARP9, IL33, COL4A1, SERPING1, SMAD3, NIBAN1, PHACTR4, DEPP1, ALPK1, F3, BMPR2, ZNRF2, FKBP5, THBS2, APOC1, FABP5, ADAM23, PREX1, CRYBG3, PLOD2, HDAC7, MACF1, MAP1B, MPZL1, SPP1, MIDEAS, DDX10, GFAP, BTG2, MLXIP, TMOD1, SNX10, MAN2A1, CD38, NRCAM, ZDHHC9, ITGA9, IARS1, SMIM12, MAP4K4, C1S, AEBP1, IFIT3, KCNQ5, PPARD, RIMBP2, C1RL, MFAP3L, CXCL14, INPP5F, B2M, MED27, TPST1, CDC7, B4GALT5, TGFB2, FAM20C, ZNFX1, SPOCD1, ATXN7L1, MAP3K14, STK3, DDX60, TIPARP, SLC13A3, KDM7A, HNRNPF, PRICKLE2, C1R, HRH1, ANXA2, MRTFB, KCNQ3, SULF1, AFF1, NEK6, CELF4, JPH2, CDH23, URB1, GEM, BAG3, PLPP4, IL1RAP, RCAN1, ACTN1, PNRC1, RNF122, MAN1C1, CHL1, CAMK2D, SP110, ZNF708, IMMP2L, ADAMTS9, IFI16, RND1, DENND2B, SBNO2, PML, STAT2, C3, ETV6, RPS6KA3, TSHZ2, EDEM3, ATP11A, NRP2, PDE8B, PPP3CA, SORCS1, TP53, PPFIA1, SH3GLB1, LPP, SLC39A14, BMPR1A, SETBP1, MYH9, PTPRE, LYVE1, DPYSL2, MX1, VCL, PALLD, SUSD6, ZBTB7C, SMURF2, RHOU, KLF7, FEM1C, STK40, RFX4, RSU1, RTN4, FOSL2, KIAA0040, FRMPD3, SPRED3, MSRA, CACNA2D1, DAB2IP, JUNB, GLUL, C11orf96, RETREG1, MED13L, RAB31, SLC43A2, SPTLC3, GLIPR2, ST8SIA1, PSD3, TMEM132E, TTC39C, BAZ1A, GMDS, CIITA, DPYD, EMP1, STAT1, ALDH1A1, ITPR1, APOL6, TMTC1, CA3, VEGFA, LRIG1, PAXBP1, ARHGAP39, MYBPH, SAT1, PFKP, ALDH1L1, YBX3, ANKRD10, ARHGAP10, PLAGL1, TOP1, FAM107A, NPHP4, BMPR1B, ADAM12, CADPS, ABLIM1, PITPNB, AMD1, AGO2, NPNT, ABTB3, GALNT10, SHISA9, ARID5A, PIP4K2A, TCAF2, GYG1, RAPGEF1, ARSB, TUBB2B, DPY19L3, HIF1A, TSC22D2, MRTFA, SCN1A, CARM1, GLIS3, RRBP1, CD44, MAOB, TUBB6, CDHR3, ST3GAL1, NOP58, MAGI1, NDRG1, FSTL1, KCNK1, CHSY1, MYO1E, CAST, TAP1, MCUB, GYG2, MOB3B, NLRC5, TEX2, SPRED1, SMC5, ABCA3, OTUD7B, MGST1, PMP2, MIDN, PRAG1, SLC25A37, PITPNM2, ARSJ, ANGPTL4, DIP2C, SAMD4A, PARP14, RAB7A, RGS16, CPD, IFI44, RALGDS, IFNGR2, FOXJ3, ITPKC, NRP1, STAT3, EPSTI1, CAMSAP2, PGK1, SOCS3, DAP3, MT2A, SERPINE2, ACLY, SORBS1, ARHGEF11, TBL1X, IFIH1, LMOD1, SULF2, STX12, NUFIP2, VMP1, MAPK4, RIPK1, NFKBIA, BAALC, MAP3K13, LPAR1, FSTL3, RAP1B, LPCAT3, LRRFIP1, PRRX1, DDR2, PLCE1, CRISPLD1, GNA14, ABTB2
Column: 41380_2022_1796_MOESM5_ESM.xlsx-Ast_immune1-gene
Caption: BBB cell types, S. Table 4 (marker genes of endothelial sub-populations), and S. Table **5**  Supplementary Table 5

Genes (447): PRDM11, SYK, CTTNBP2NL, IL6ST, LAT2, VRK2, ITM2B, SPRED1, B2M, SRRM2, COMMD10, CYRIB, PLD1, ATP8B4, CSF3R, TMEM163, ITGAX, RAC1, SH3KBP1, TNFAIP2, ARHGAP17, EPSTI1, CD74, SON, DIP2A, IFNGR1, KHDRBS3, SLCO2B1, MGAT4A, ADCY7, ST6GALNAC3, CRLF3, TBC1D22A, NOL4L, CD86, ELF1, IFNGR2, MAP3K3, FRMD4B, C12orf75, DOCK4, PGM5, MRC2, TGFBR1, GPCPD1, PSMA1, BIN2, LHFPL2, ATF7IP2, JAZF1, B4GALT1, MGAT5, SH3RF3, SNCA, TBC1D12, PAG1, FRMD4A, ADAMTSL2, BLNK, PELI1, TTC7A, ARHGAP15, PRP4K, STK10, GRK5, SKIL, ABCC4, BACH1, XKR6, UBE2E2, SOCS6, CFLAR, ARID3A, RTTN, PDE3B, APPL2, CX3CR1, PPARD, PLEKHO1, BIN1, CSF1R, MAP3K1, ADAM10, SERPINB9, GPRIN3, CTSC, AKAP13, FGD2, PARP4, TNS3, LRRK1, WIPF1, FNIP2, TPK1, UPF2, MEF2A, TCF25, MCF2L, SLC8A1, HS3ST4, TBC1D14, FCHSD2, RUBCNL, MARCHF1, GLDN, MANBA, DAGLB, NXN, MEF2C, SLC4A7, KCNK13, TFEC, ANKS1A, SDK1, TGFBR2, USP25, TLR2, ACSL1, SMAP2, ELMO1, GCNT2, MKNK1, SMURF2, MED13L, PARP8, SYTL3, DSCAM, USP15, P2RY12, PLCL1, MYO9B, RB1, ATP11A, SUSD6, LPIN2, RBM47, ZNF710, MYO1F, UVRAG, NUAK1, MERTK, IL13RA1, CNTRL, PIK3AP1, ALG13, WDFY4, GAK, RASSF2, CMTM7, ZNF652, LPCAT2, PTPRJ, DOCK11, MBP, IFI16, CPVL, MYOF, ZFHX3, ZNRF2, PRKCH, DOCK8, KCNQ1, HSP90AA1, GBP1, SHTN1, ETV6, SLC11A1, HSPA1A, ATP2C1, FLI1, DISC1, ADAP2, SP140, EEIG2, KCNQ3, ZEB2, SPTLC2, PLA2G4A, RGS10, CDYL, RAPGEF1, PIAS1, TRPM2, SKI, RASSF8, DCP2, STK17A, MIS18BP1, SEPTIN6, PLXDC2, HAVCR2, FAR2, LCP2, ST8SIA4, PAN3, SIPA1L2, CEP170, NLRP1, IPCEF1, TBC1D9, RNF213, TMEM131L, APBB1IP, RAP1B, CYFIP1, SRGAP2B, SH3TC1, SRGAP2, TBC1D4, CIITA, ST3GAL1, IGSF21, DNM2, MTHFD1L, EVL, LRMDA, RCSD1, ENTPD1, PALD1, CAMK1D, CHST11, MAN2A1, PDSS2, PABPC1, GNB4, ARHGAP6, LAPTM5, PCNX1, TGFB1, C3, AP1B1, REL, CBL, EPB41L2, SLC2A5, ACER3, SMYD3, BHLHE41, CHSY3, PLCB2, RSRC1, ATM, HIVEP3, STX7, SRGAP2C, TIAM1, RYR1, DOCK2, KIF26B, MTSS1, CACNA1D, GNA13, OTULINL, EPB41L3, RASSF3, IL18, ARRB2, ZFP36L2, SPP1, PICALM, CMIP, DNAJC5, RABGAP1L, HLA-DRB1, KCNQ5, OXR1, LPAR6, CDK6, L3MBTL4, SFMBT2, EPB41, SORL1, SEMA4D, EML4, PTBP3, WNT2B, PAK1, PLAGL1, RASA3, SAT1, ABR, RUNX1, PIP4K2A, CDC42SE2, IRAG2, NFATC2, TRIM22, ZC3HAV1, SETBP1, CAB39, ELK3, SKAP2, RUNX2, SCIN, EDA, CHD7, TNFRSF1B, HCK, B3GNT5, STAG1, MBNL1, FUS, MYCBP2, CAMK2D, H2AC6, JAK2, TMCC3, SH2B3, CCND3, RESF1, LPAR1, LARP4B, SLA, PRRC2C, NAMPT, TLN2, PHC2, NCOA3, MAN1A1, CD53, ARL15, NRIP1, CTSB, PIK3CD, SSH2, RGS1, FOXP2, ITSN2, PREX1, PTPN2, POU2F2, ADAM28, PRPF38B, INPP5D, FYB1, RNF149, CARD8, CWF19L2, P2RX4, ATP11C, NIBAN1, GLS, TNRC18, HDAC9, GRID2, APAF1, RHBDF2, PARP14, LRCH1, NAIP, PTPRC, IL17RA, ARHGAP12, SYNDIG1, RASAL2, SSH1, NCKAP1L, CD83, ZNF846, APMAP, ST6GAL1, BASP1, RPS6KA3, PLEKHA2, LYN, OSBPL3, STK4, SRGN, TIMP2, DOCK10, SETX, SP100, TBXAS1, IKZF1, DIP2B, ARHGAP24, SPIDR, FMN1, ARHGAP25, CAPZB, CTTNBP2, RAP1A, FMNL3, ITGAM, ARHGAP22, DENND3, PLCG2, SWAP70, ARHGAP35, CSF2RA, TMSB4X, GRB2, EML1, PRAM1, LRRK2, VASH1, KCNIP1, LDLRAD4, PTPRE, GLCE, CPED1, PUM2, FAM149A, ACTR2, IRAK3, LY86, FOXN3, SLC25A37, BNC2, PRKCB, AOAH, DDX21, DIAPH2, TMEM156, HCLS1, SNX29, SH3BGRL, NCK2, GNG7, PHF20, SLC2A13, KBTBD12, A2M, ANKRD44, RIN3, PLCL2, PCNX2, ZFP36L1, WARS1, S100Z, TSPAN14, MAF, MAML3, MSR1, SAMSN1, PIK3R5, RASGEF1C, ALPK1, SAMHD1, ERICH1, ANKRD11, CARD11, USP24, USP6NL, VAV1, ALOX5, ZFAND3
Column: 41380_2022_1796_MOESM5_ESM.xlsx-Ast_immune2-gene
Caption: BBB cell types, S. Table 4 (marker genes of endothelial sub-populations), and S. Table **5**  Supplementary Table 5

Genes (201): LRRFIP1, EPHA6, RAB8B, CAPZA2, HIF1A, PLOD2, ENTREP2, ZBTB16, STOM, EFEMP1, CPXM2, NUDT4, TMTC1, HILPDA, PARD6G, ADAMTS6, YBX3, ZMYND8, ID2, SH3RF3, CLIC4, COL25A1, GADD45B, TGFB2, MCTP1, SLC2A3, MMRN1, ICAM1, ATP8B1, TMEM108, GASK1B, PLA1A, PIP5K1C, GRK5, ABI3BP, TESC, PDE4D, SAMD5, MET, PRKCH, LRRC1, TPM4, NUAK1, SQSTM1, NFIB, ADAMTSL3, RALGAPA2, NKAIN2, LYST, NEDD9, GPI, USP3, COL23A1, TNFAIP3, CCNL1, CTNNAL1, TGFBR3, FN1, MXD1, ARID5A, ABLIM1, CRIM1, NALF1, FOXO1, IL1R1, DAPK3, GBP2, ARID5B, PTPRE, PITPNC1, NDRG1, PTMA, ZFAND5, BTG3, ARRDC3, C1orf21, MEF2A, ACTR3, CDH23, TXNIP, HSP90B1, SEMA3A, DOK5, LDHA, MIMS1, TSHZ2, CLEC2B, SLCO2A1, GNA14, TNFRSF10B, CPNE5, LRIG1, ANO2, SMAD3, LDB2, PMEPA1, RNF145, G3BP2, DIP2C, PTP4A1, SH3BP5, AKAP12, SRPX, GPM6A, GABARAPL1, UBC, MAFF, ACTN1, UBE2H, ANKRD33B, IFNGR2, PER1, SELE, JUN, HSPG2, NINL, IGF2BP2, SPNS2, MYOF, EEF1A1, EPS8, PPP2R1B, MYH9, KLF6, VWF, BNC2, PKHD1L1, HSPA5, IL4R, ATF3, CMIP, CEMIP, SERPINE1, FMO2, ARHGEF3, IGSF9B, ELOVL5, HSPB1, MSN, FOSL2, RELB, PLCXD3, VCAM1, ADGRL3, P4HA1, BNIP3, ERO1A, CPE, ACSL4, HBP1, ADGRG6, MSMO1, SREBF2, PLS3, PTGS2, CYTH1, RAPGEF4, DHRS3, GSE1, IFRD1, CALR, CALCRL, ARHGEF7, MYO1E, POSTN, NAMPT, ITGA5, PLEKHH2, SORBS1, CORO1C, BHLHE40, HMBOX1, SOX5, RHOA, PPP1CB, RYR3, BACE2, SNTG2, ITPRIP, PDLIM1, ABCC4, DUSP5, B2M, CDH11, ATP1A1, TOP1, RGS2, IL6R, CBLB, LFNG, ACTB, TLL1, CARMIL1, H1-3, FGFR1, EPB41L4A, INSIG1, CD55, ANKRD37, PLCB4, NXN
Column: 41380_2022_1796_MOESM4_ESM.xlsx-Endo_veins2-gene
Caption: The function FindAllMarkers from Seurat v**4**  Supplementary Table 4

Genes (494): ARSB, OBSCN, CYRIB, PRKAG2, PDGFC, WWP1, PDE10A, SUCLG2, MLKL, FAM20B, TPST2, PTPRE, NR3C1, CNTNAP3, NRXN3, GOLGA1, CEMIP, SRGAP2C, TRAPPC9, CSNK2A2, DIP2B, PITPNM2, PRELID2, MYRIP, NUDCD1, TCF7L2, RREB1, FAM120A, LDLRAD3, SLC4A7, FHIT, TMEM135, RCL1, TPD52L1, IL15, SHANK3, NEK7, CNR1, EPB41L4A, SPAAR, PPP2R5A, CMIP, MACROD2, KLHL2, NOVA1, JARID2, LHFPL6, ZC3H3, BBS9, DNMBP, MCF2L, IGF2BP2, PDE9A, IFNGR1, SUFU, SVIL, GAK, RIMS2, MAGI2, SMAD1, RNF115, TBC1D4, MAN1A1, DIP2C, EHMT1, ZNF721, ITGA2, ATP10D, PEX14, IFNGR2, MBD5, SIPA1L1, CD99, HSD17B4, MPZL2, UBE2K, MAP3K8, SLCO2A1, PXN, ADAMTS6, ZNF148, ARHGEF3, HIPK2, MAD1L1, ARID1B, GRAMD1A, IL18R1, UCK2, HMGN3, SULF2, SPTLC2, PELI2, PTPN14, ZHX3, CACHD1, SLC6A6, MIPEP, SCAMP1, SH3RF2, CYP1B1, STIM2, ST3GAL6, ATG7, EPB41L3, SLC35D4, LRMDA, ACTN1, AAK1, FLVCR2, MYO9A, RBMS1, RNF217, IL4R, SLC26A2, PLCB4, USP53, LRBA, GNA14, CARMIL1, RHOBTB1, PITPNC1, STOX2, FAM222B, PTEN, DMXL2, ZNF423, JAG1, KHDRBS2, HIF3A, SLC16A7, CACNA1C, PDZRN3, ANXA11, DNM3, ABCD3, CCDC88C, ABCB1, PRSS23, MYO1B, CTSC, TBC1D14, SHE, IL1R1, TMEM267, MAGI1, EPS8L2, GSE1, CCNY, TRERF1, ACSS2, TGFBR2, ORC5, PARD3, SH3BP5, UBE2E2, ARNT2, TOP6BL, TBCK, NT5C3A, ZNF521, RERG, ADCY9, MMP16, ETV6, UNC13B, PRCP, ENOSF1, FBXO34, CHN1, DIS3L2, AGFG1, CFTR, TBCD, SLC39A11, SIPA1L3, MAU2, RBMS3, CNNM2, NCOR1, DNAH5, SESN3, PTPRA, TLL1, ANXA4, DNAH14, ARK2N, ASPH, CLIC2, PDE4D, DDX42, BTBD1, FAXDC2, RERE, ZMYND8, CMTM7, DLL1, ASAP1, TM6SF1, HFM1, WDR35, ABLIM2, CBLL1, MAMLD1, CPE, STK3, SLC19A3, SUN1, SUGP2, IFI16, SH3D19, ALCAM, PLA1A, CAMSAP2, EPB41L5, TNXB, RASSF8, SSBP3, CP, ELOVL7, DCBLD2, PTPRK, CEBPD, YPEL2, PKHD1L1, HLCS, PLEKHH2, CDH6, FAR2, BAIAP2L1, PRSS12, CALCRL, BCAR3, PRIM2, GPATCH2, TSPAN18, SPNS2, KANK1, MAN1C1, GNB4, RAB30, PKP4, TPO, PPP2R5C, NUCB2, ARHGAP20, SLC12A6, ARFGEF1, APPBP2, OSMR, PLSCR4, IL6ST, CPNE8, NUAK1, MAOA, FOXP1, JAK2, NCOA1, SEMA3E, DCAF5, SASH1, GLYR1, TLK1, ARFIP1, PHKB, ME1, TGFB2, JAZF1, ARHGAP35, LCA5, PSMD14, CADPS2, KCTD8, RALGPS2, VPS13B, MTUS2, RAB27A, NAA25, CDH11, HIPK3, C1GALT1, LEPR, CUX1, NCOA7, RARB, NSMCE2, PUS10, HDAC9, TLK2, MED13L, GLIS3, PPM1F, RUNX1T1, TRIM14, CSNK1A1, FANCC, ARHGAP32, RASA2, SDK1, PON2, FRYL, LMBR1, TEAD1, ARMCX4, RNGTT, TJP1, L3MBTL4, HIVEP1, ARMH3, SYNPO2, SMAD9, SETX, CAMK1D, UBN1, UNC5C, NFATC2IP, CPD, SH3BGRL2, MCUB, SEMA6A, SLC22A23, ZC3H18, GALNT18, NAXD, CBLB, SPATA6L, DISC1, EEA1, ADGRL2, APLF, BMP2K, HS6ST2, MAN1A2, DEAF1, TSHZ2, NOSTRIN, VWF, NPEPPS, ENTPD1, TMTC4, CCSER1, SSH2, LY96, TTC28, RGS12, ETS2, PARP14, SGMS1, CDH23, RNF145, NALF1, NHSL1, CALCOCO1, PDLIM1, LDB2, PPP1R16B, RAMP3, RPTOR, ANXA2, PIAS1, FLI1, PLA2G4A, RBM33, JAM2, CEMIP2, ZBTB16, COG7, ADAMTSL3, GEMIN5, SULT1B1, SFMBT2, GALNT17, TTC7A, THADA, EYA2, TBC1D22A, SRGAP2B, CYTH1, NHSL3, SCAI, ADGRL3, MAP3K7CL, LHX6, CDYL, NRP1, HPCAL1, TAFA4, AFF3, SAMD5, FAM124A, ITSN1, AHCYL2, KLHL3, MVB12B, TMTC2, MGAT4A, VEZT, PLCXD3, NPLOC4, BMPR2, PIK3C2A, CHSY1, CHST11, SIK2, ZNF736, SOBP, ZDHHC3, ITGB4, SLC1A1, ABCC4, SETDB2, AHI1, PDE4B, OLA1, LYST, ADGRG6, RYR3, DENND4C, OXCT1, R3HCC1L, HUS1, MYOF, LRP5, BHMT2, LRRC1, MAPKAP1, ITGA10, SNTB2, PARP9, ACKR1, RNF125, CNTNAP3B, MID1, ATXN7L1, PDE7B, PDSS1, ASRGL1, LAMA3, TRABD2A, TMEM87B, PGM5, TRPM6, GPBP1L1, SRGAP2, PRICKLE2, ACVR2A, SNTG2, SH3RF3, RASAL2, CYSLTR1, TPD52, FKBP5, MOB2, ZFYVE28, AFAP1L2, CCND3, ANO2, KIF26B, OSBPL9, KCNJ6, ADAMTS9, CFH, NXN, NFIB, BNC2, ARID5B, PHIP, TNFSF13B, SOX5, KCNT2, ATF2, MRTFB, ZNF608, RNF180, FGD6, DOK5, ABCA1, IL6R, ACSL4, PARP11, HACE1, MBOAT2, DIPK2A, RALGAPA2, TNFRSF1B, SLC7A6, SHROOM4, ATRX, STXBP6, INMT, CRTC3, RPS6KA2, PRKCH, IREB2, GLCE
Column: 41380_2022_1796_MOESM4_ESM.xlsx-Endo_veins1-gene
Caption: The function FindAllMarkers from Seurat v**4**  Supplementary Table 4

Genes (444): TMPO, RPS15, DENND2A, STX3, PIAS2, PRX, NOSTRIN, PREX2, XAF1, OAS2, MTSS1, STXBP6, NEK3, STXBP1, PTPRN2, LAMA4, DCLK1, GRAPL, TMEM204, MGST2, CDC14A, CXCL12, BICRAL, TTN, ADIRF, SLC7A1, MGAT5, CCDC85A, GIMAP7, SPARC, STK39, MPZL1, ARHGAP31, PHLDB2, CD320, PKN1, LRP8, DGKI, NID1, NPIPB5, TMEM123, EDN1, RBFOX2, KDM7A, RPS28, LEF1, CYYR1, RIMKLB, STXBP5, FRAS1, DNM3, NPIPB4, ANKS1A, AVL9, CCNY, ESYT2, INSR, FRY, RPLP1, S100A10, RGS6, SMG1, SERPINB6, SPOCK3, SLC22A5, CMTM8, PPM1H, ZNF362, KLF3, VSIR, IFI44, ABCB1, CD109, SLC38A5, SLC52A3, CHST12, IFITM2, SLC9A2, ANKH, MYL6, TMEM44, ITGA1, RPL28, DCLK2, ZFHX3, LHFPL2, RPL36, DEPTOR, CCDC141, NPIPB13, DGKH, SLC7A11, ZFPM2, GSK3B, TANK, KDR, MAP3K1, GPD1L, SLC38A3, RASIP1, HERC2, PRKACB, EPHA3, MAML2, CTDSP1, ADIPOR2, CGNL1, SHROOM4, NCOA1, BBS9, PDXK, BTNL9, CKMT2, EDN3, DENND2C, ACTG1, TFRC, S1PR1, SHLD1, STAT1, AFAP1L1, IVNS1ABP, SLCO2B1, JCAD, PRKD1, ELP4, SHROOM2, SLC16A14, KANSL1L, HERC6, EIF4G2, NCALD, NR3C2, ST8SIA6, MFSD2A, GAB1, SMARCA2, LCORL, PLEKHA1, NRP1, RNASE1, LY6E, ATP10A, ETS1, FRMD3, DNM2, AP1S2, RUSC2, BTBD3, ECHDC2, PPARD, CCDC50, GBP4, RPS12, ITGA6, SYNE1, COL4A4, SLC3A2, HLF, FARP1, AMFR, KIAA1549, AP3S1, CASP10, ADGRF5, CLIC5, PTPRB, GNG4, FNBP1L, EML1, APCDD1, MBNL2, LARGE1, SORT1, PRKCA, SLC16A1, PPP3CC, SLC39A10, HMCN1, NLK, NET1, OAS3, DIPK2B, EPN2, DACH1, SOX18, SGPP2, MRPS6, RELL1, XXYLT1, PREX1, CLDN5, FLT1, RHOBTB1, RUNDC3B, ADK, MEF2C, ITPKB, SMIM3, APP, SPTBN1, CDYL2, MT1E, MYO10, ACVRL1, ZKSCAN1, TMSB10, SORBS2, ZNF704, PLCL2, COBLL1, EXPH5, PRKCE, RSAD2, CAVIN1, SLC39A8, ANGPT2, ID3, RBM20, IGF1R, HLA-E, ACTN2, TIE1, NEBL, MYCT1, RB1, CCM2L, PRTG, GCNT1, GALNT18, NFATC3, TMCC3, FMNL3, SERF2, RPL18, TBC1D4, CCDC85B, MYL12B, PLPPR4, TSPAN5, ST6GAL1, CCSER2, SLC30A1, KLF13, CSRP2, TBX3, RPL10, SMYD2, TMEM51, CA4, FAU, RPS19, TSC22D1, AGAP1, RGCC, ZNRF3, SDCBP, SLC16A2, SMCO4, TAGLN2, PDGFB, GPCPD1, SCARB1, PHLDB1, TMBIM6, NIN, NHERF2, EBF1, DLC1, LDLRAD3, MGLL, RASAL2, TMEM132C, SRGAP2B, ST3GAL6, SLC2A13, NDST1, GALNT15, ITGB5, UACA, CCDC186, MLEC, IFITM3, KANK3, PRICKLE2, SPARCL1, ABCG2, NT5DC1, ESAM, ACVR1, RASGRP3, MRPL1, KLHL5, LMBR1, ATP7B, TBC1D12, NRP2, IFI6, SGPL1, COL26A1, RHOJ, NOTCH4, UNC13B, HEG1, NES, RPS27A, RGS5, VOPP1, ATOH8, STARD13, PPP4R2, SLFN12L, PAM, MFHAS1, BSG, APOLD1, RCSD1, MAP4K2, HLA-A, TM4SF18, PROM1, CCN2, EFR3B, BCL2L1, SRGAP2C, MGAT1, RPL19, SNED1, CEMIP2, NR3C1, SHC2, INPP5D, HES1, NKD1, THSD4, ACSL3, SRARP, A2M, EGFR, HLA-C, TGFBR2, SPOCK2, TPST2, LIMS2, CHKA, ITM2A, ID1, ROBO4, ZSWIM5, LSS, PTAR1, EPC1, PODXL, SLC19A3, ACSL5, CALM1, BACH1, CAVIN2, TDRP, AIF1L, ARFIP1, CD34, C2CD2, PALD1, ELAPOR2, ATP5F1E, MCC, ZNF366, CAPN2, ST6GALNAC1, EMCN, RBM17, CDC14B, HSPA12B, ADAM10, TRPC6, KLF12, DYNC2I1, FOXN3, ARFGEF2, RAMP2, BST2, FLI1, USP6NL, SLC1A1, HLA-B, TPM1, SRGAP2, MT1X, PRKCB, PGR, MT1M, THSD1, GBA2, ZNF385B, ADGRL4, CDH2, ST8SIA4, SPRED2, GPR85, IFI27, RPL11, GALNT17, IGFBP7, RPL8, PPFIBP1, ANKRD44, CHD7, SMTN, CEP112, ITIH5, GGT5, RHOC, MYO6, ACER2, ATP9A, MT2A, SH2D3C, HERC4, AHNAK, CASS4, DYSF, RPS23, SLCO1A2, NEK5, SLC12A2, QKI, SLC7A5, SLC5A6, FTL, CYTH3, MAP4K3, SLCO3A1, SORBS1, SEC14L1, SH3BP4, CDH5, GNG11, RNF19A, FSCN1, EGFL7, ABHD17A, RPS14, RPL13
Column: 41380_2022_1796_MOESM4_ESM.xlsx-Endo_capillaries-gene
Caption: The function FindAllMarkers from Seurat v**4**  Supplementary Table 4

Genes (210): ABCC1, VCAM1, SPECC1, SLC7A2, HTR4, PALLD, HRH1, PRDM16, PPP1CB, PTK2, RIPK2, NUDT4, AKAP13, BMX, MEDAG, CCDC3, MSI2, EFNB2, ATP1A1, COL8A1, NTNG1, EPHA7, FRMD4B, ITSN2, GAREM1, CPAMD8, SETBP1, HSPG2, PDLIM5, SPOCK1, RPS6KA5, MAFK, ARID5B, CTTNBP2NL, PCDH9, UNC5D, SLC4A4, ITPR1, ATF3, H1-4, ROR1, CARMIL1, DOCK5, LRIG1, IGFBP3, PDE3A, ABI3BP, GABARAPL1, MYO1D, LTBP1, PCDH11X, VEGFC, SCN2A, SYNJ2, NOS1AP, PTMA, SAMD4A, INSIG1, PLD1, HEY2, DUSP1, LPP, ITGA9, EEF1A1, CXCL2, DOCK4, HILPDA, DUSP5, MET, CD55, FOXO1, GLUL, SERPINE2, CAMK2D, RAPGEF1, KYNU, ELL2, TC2N, SWAP70, GRB14, FNIP2, PCDH11Y, YBX3, GLI3, FBN1, PDE3B, BMP6, FBLN2, FGFR1, SLIT2, HSPB1, MTHFD1L, IRAK2, DST, TFPI, MECOM, PLPP1, FUT8, ITGA5, PLS3, ARL15, KIAA1549L, ZFP36, BACH2, NTN1, AHCTF1, RFX2, PTPRJ, EMP1, FBLN5, GAB2, SLC37A1, OTUD7B, VAPA, FGF2, HSPA5, DDIT4, EFEMP1, CNKSR3, BCR, CSF1, NOS1, BHLHE40, ABCG1, PTGIS, DKK2, PLXDC2, BAALC, TANC2, SGIP1, GPRC5A, NDRG4, ATP13A3, H2AC6, KIAA1217, TUSC3, RHOB, KLHL29, ITGB4, DTNA, NLGN1, ARHGAP26, SLC45A4, KCNN3, SERPINE1, NR4A1, ITPR2, FILIP1, NUAK1, SNX9, EFNA5, ADAMTS1, LTBP4, PIK3C2B, MAP2, TCF7L1, CD9, DDAH1, KMT2E, CDKN1A, CADM1, TOX2, ENTREP2, PIR, SPAG9, NR4A2, PLCG2, CACNA2D1, CAPZA2, SULF1, TCF4, ARID5A, EXT1, ABR, LRIG3, SYT1, NAV2, KIF13B, ELN, GFOD1, SH3PXD2B, PGM2L1, PLCB4, MB21D2, CABLES1, FNDC3B, CDK17, PTGS2, ZEB2, RFTN1, MAST4, MCTP1, HEY1, LRFN5, HIF1A, TMTC1, SYNPO, CDH13, ACOT11, ITPRID2, MGP, SH3RF2, STOM, NKAIN2, LDB2, JUNB, PELI1, PCSK5, DEPP1, DIAPH2
Column: 41380_2022_1796_MOESM4_ESM.xlsx-Endo_arteries-gene
Caption: The function FindAllMarkers from Seurat v**4**  Supplementary Table 4

Paper: PMC9734060 (part 3 of 3)
